Paper: PMC5223372
Source: Rummagene, which extracts columns of genes from supplementary tables. Genes are given as human symbols even where the study used another organism, and not in the table's order.

Column: 12906_2016_1512_MOESM1_ESM.docx-0-Unnamed_5
Genes (12): MAP2K2, MAP2K1, CALM2, PDGFRA, CDC42, CALM3, PIK3CA, RAC1, PAK1, VEGFA, PXN, PDGFRB

Column: 12906_2016_1512_MOESM1_ESM.docx-0-Unnamed_6
Genes (12): CALM2, PTK2, PDGFRB, PDGFRA, PAK1, CDC42, PDGFD, VEGFA, ITPR1, CALM1, TRAF3, MAP2K1
